Paper: PMC11821528 (part 1 of 5)
Gene lists read by software from the paper's tables and supplementary files (Rummagene). Names were converted to human gene symbols, whatever the organism studied; row order is not kept.

Column: 41588_2024_2050_MOESM4_ESM.xlsx-Endothelial_Cells-Gene
Genes (963): BIK CAST CRYBB1 PRKAG2 GAL3ST1 KLF16 PRKCA TTC29 CCDC92 FAXDC2 CA9 TEDC2 CFAP52 GSTT2B ARG1 SMAD4 CPSF4 UHMK1 ELAC1 DDO NPAT COPB1 MAL2 MYO9B HLA-DOB NTAN1 STEAP2 HLA-B GNA14 ELP4 CRADD CEP68 BTNL8 CLCNKA UMODL1 DACT1 NSF GBP3 KLRC2 MAGEF1 TMEM128 CUTA TAF4 EVC2 GLIPR1L2 NEK5 TOX DNAJC15 EBF3 CHRM1 MAEL LOXL3 NDUFB9 CUZD1 ADA2 TFAP2C ZNF703 IL11 HERC1 CDR2L NIPAL1 HABP4 OSTN ICOSLG CCDC179 TMEM259 BBS2 CHRNA3 NADK DDX11 TRPV4 IL32 RTCA ZNF286A DYSF SNX2 RXRA FKBP4 CDCA7L COL24A1 CETP CP PLCB1 ZSCAN23 TMEM215 STPG2 ELOC LDHAL6A RNF38 NAXD APIP FAM110B MYZAP AGXT2 KDELR1 ACSL5 FARSA MYH15 ALDH6A1 SPINK13 CYP1B1 BCAR1 ETFA UCK2 RNF175 SLC4A11 HLA-DRB1 DNAAF3 CCAR1 SLC25A39 PPM1K PRMT6 TRABD FUBP1 PGAP1 PPIC EMG1 RAG1 GPX3 RCL1 LRRC20 PALLD MSH3 MAP1LC3C ANXA3 PYGB ZDHHC21 ALDH9A1 WDR43 NAP1L1 SIMC1 CYB5R3 PPFIBP2 BLMH OLA1 NANOG CCDC184 SNX19 GALNT15 ANKRD36 ANO2 RGPD8 SDR42E1 FMO4 FAM3C B4GALT1 SENP5 CDC42BPA ADAM7 ATF7IP2 SLCO1A2 TRPC3 FERMT1 RTTN EFNB2 MROH9 OR56A3 CCM2L TECRL CNOT8 IGF1R PLA2G4A SCUBE1 TMEM156 NTSR2 MEDAG NEMP2 PPP1R14D HLA-C TACR1 PRAG1 CCN3 MRRF CNOT7 ETHE1 PRRC2C RILP TARM1 INTS6 ABCB11 NODAL PRMT1 HOXD1 TRIM5 ARHGEF26 AKTIP COX4I1 USP6 AP3D1 USF3 SMCO4 RORA CSTF3 GNG12 UPK1B SLC38A10 BST2 NOVA1 TMEM135 SCAP HEMGN IQCN ACOX1 ANAPC16 BTBD16 ADAMTS2 CFAP206 NLE1 STEAP1B SPARC PABPC1 MALSU1 ZSCAN31 SLFN12L COG6 GPR176 C6orf132 NMUR2 GALNT17 PADI6 ANGPT1 CCDC50 EIF4EBP1 LILRB4 KLF2 NPY2R PTPN12 DCLK3 ABCA12 DRC7 MYBPC2 NKTR ACVRL1 TMEM74B ACCS RDH13 COL25A1 CCDC32 VDR TDRD10 MAPK1 TPTE2 APOL6 BUB3 SLIRP PACSIN1 GABBR2 RASAL2 TRIM66 CIT GFOD1 PRIMA1 PRPF40A USP8 RIMS2 KANK1 SLFN5 SKI ARHGEF37 GP1BA TGS1 BST1 MAPDA CRACR2A ZNF205 SLC1A7 DKK3 SRP54 DNAJC25 ECI1 ELAVL1 MPIG6B INSIG2 PPP1R2 KCNMB4 CRYZ HLA-DMA KNOP1 FANCM ATG10 TTYH1 GNAL CCL20 TG UPB1 RALGAPB PLLP FAM114A1 UBE2H SULF2 PIAS4 GPR3 RB1 GDNF CCDC122 RIPOR2 MSH2 DAGLB ZNF761 CMTM6 CROCC IL15RA FSIP2 EXOC6B C12orf60 TMEM200C SYPL2 CPQ SMIM24 MT1G TUBB8 ZNF33A GRAPL CLEC9A ANO5 INPP5F TSTD1 GPR85 WDR89 SEC14L5 GPLD1 SELENOW ARL15 SLC5A4 G6PC2 SH3BGRL2 IRAK1BP1 CHI3L1 ZNF395 ADAM32 KCNJ6 TMC6 KDM4C SERAC1 UCP3 GLI1 COL16A1 AMH IRF6 DDX43 AADAT JUND CRIPTO LGI2 CAPRIN2 CTSH ARHGAP11A POLR2J TNFRSF10C ACOT13 GEMIN5 LEMD3 CTCFL MYO16 FGD4 EXOC3L2 GTF2H2 GCNT1 PDE1C WDR35 NTHL1 GPR107 EMILIN2 LRMDA AJAP1 GDI2 TMUB1 CTNNA2 SLC39A1 EPG5 ICA1L GPD1L ZNF181 CAT EGF TBC1D8 THSD4 DNAJA3 TRARG1 BRI3BP ZNF423 KLHL30 ROPN1B KIAA1549L UBXN6 LIX1L GLRX3 FAS METTL27 ASXL2 HCN2 PRMT2 PTPA QRFPR HEPACAM2 PERP KATNAL1 PHACTR2 DNA2 IL12A FBF1 FLG2 HSPA8 TXNDC8 FAM222A PRRT1 TNFRSF1A STK10 ZNF837 CENPP SPSB2 MMRN1 RASSF10 FBXL3 PSCA ACTL8 ZNF30 ALDH1A3 CDKN1B FAM228A XKR9 FBLN1 NDNF ZNF160 PM20D1 ANKH FAM241A NMT2 SALL4 PHLDA2 NDUFA7 PPP2R1B DMXL1 FRAS1 TNS3 SRARP PROSER2 HIBADH SIK1 FOXN2 KCND3 MAP2K1 MIA2 LINS1 NANOS3 CACNA2D3 ANO4 CHRNG CAPRIN1 C16orf96 ACOT12 TM4SF19 MRPS6 SAP30L MASTL ILDR2 FBN3 NFYB RAP1A PTK2 IKZF2 NPIPB2 PTPRM SMAD9 SAR1A CCR1 SAMD11 CNOT1 NOTCH4 PKLR NUP205 SYNE4 LDHC SOBP ADORA1 RDH11 PAPSS1 HLA-DRB5 GPAT3 FAM117A TYMS ULK3 HRCT1 BTN3A2 HP MYBPC1 GPR27 FOXJ3 LY6K AKR1E2 CERS2 LDB2 TXNDC11 SENP3 TMEM132C PLSCR4 DHX57 SUPT3H KCNK15 SERINC5 CFAP298 GCK XRRA1 BTBD1 RAP1B NTF3 NEDD4 DEXI TUSC3 NR5A2 CHST1 SIM1 PSME2 IL33R TBC1D2 DYTN GEN1 NR1H3 REEP5 NLRP3 ATXN7L1 BAIAP2 PNLIP AGPAT3 MET ADRA1B TRIM67 EIF2B2 COTL1 PLIN2 GPR21 PHYH IPO8 ATP8A1 APOD NUP88 CD151 ESYT2 NDUFAF6 RPS15 HLA-A SKA1 ANGPTL2 TFDP1 PIP5K1A TPRX1 TIMM10 KLF6 EPS15 RXFP1 ANP32D CNTN6 DNAJC5 SELENOM USP34 FAM177A1 HFM1 RDX UFSP1 NAA20 FAM153A RWDD3 SYNRG FBXO25 NSG1 TRIP6 BORCS5 KCNK3 MAP2K5 NBPF26 CA8 RUBCNL PROK2 EFCC1 TMIGD2 POFUT4 CASP8AP2 STX2 KCTD8 ACTR3C FMO2 SEMA4B SHLD1 LRCH1 BTBD2 CACNG6 MBTPS1 HLA-DPB1 STMN4 GPR55 MXRA7 COLEC11 SUZ12 ERG28 SLC22A25 LITAF DNAH11 ADAMTS18 CLN3 RBM39 AADAC PLG LRRC37A2 INSL3 TBCD TRIM29 MSH4 RPL8 SERPINE2 SNRNP48 ZNF589 METTL26 LYRM4 PSEN1 PDCD1LG2 ZC3H3 MYO10 ABCG1 GC SLA KRAS ADAM15 SPDEF GABRP PWP2 PURB ZNF473 RXRB HMCN2 EFCAB13 ALDH8A1 WWOX GSTM5 MAN2B1 RAB31 SPMAP2L IGFBP7 D2HGDH SSR1 USP6NL ANAPC13 NEURL4 KANSL1 DNAH5 CIART PNP SRSF3 SPIB ITGB1 SPATA20 IL18R1 ITGB3BP GOLGA6L9 CCDC25 PRF1 MRGPRX3 ACACB SLC52A2 GSTM2 CLEC4G SMUG1 OR2A14 PGM1 ALLC IRF9 KCNT2 THSD7A AKR1C1 AKR1C2 SOCS2 IRF7 SEC14L3 TRAPPC11 AKT2 KLRC1 SUSD3 MCFD2 SPDYE2 ARFGEF3 GON4L PRR7 TRIM14 QRSL1 STIM1 IL1RN C1QTNF1 DTX3 TRIR RHOB KY CLASRP OLFM4 TNKS2 CYP4A11 DAP3 RPS24 CLHC1 HEATR4 NPIPA3 ITGA2 PHF23 CCDC116 TIPIN NAGS PARP15 PEX11A MEGF6 WWTR1 NOXA1 F7 CSRP1 XRCC5 POM121 CCNI U2AF1 SGCA MOB3A SCAMP1 SACK1B PIK3C2B SNX16 PKP4 DDHD1 BACE2 DENND2A ST8SIA2 ENAH PIP5K1B RPS6KA2 WASHC4 OR2L2 TESC ASIC4 FAN1 STK32A RABGGTB BANF2 DMRTC2 L1TD1 TLR4 B3GNT6 SLC31A2 CCL3 ZIC4 TMTC4 RIMKLB SNTB2 NDUFA12 HLA-DQB1 ZNF100 AP2S1 PSME3 ERFE LDHA TMEM255B C2 ZNF334 CDK5R2 SLC5A1 CHPT1 GOLGA8A RPS27L UBE2E3 DNASE2B FAR2 CCDC163 HSPA1B ELANE A2M TAF4B ARFGAP3 AOC1 IL1B FAM194C PNOC TOX2 OR2L13 SCN2A COL9A3 GREM2 WWP1 METTL14 WFDC3 ARL5C LRRC4B SLC28A1 NPY TM2D3 CC2D2A RAB2A ZNF777 AFAP1L2 RPS26 HES7 TRAPPC1 CTSS ARL17A BANP MED25 MB21D2 SWAP70 TMEM207 TTC3 PHACTR1 MOV10L1 CLCA1 GIPR CA6 NIPAL3 GRIP2 RPN1 SCN4B MYO18B SCT C9orf72 NBEAL2 MYO15B SULT1C2 TACR2 ZNF385D OIP5 ITPR1 RPLP1 RAD51AP1 TMEM51 BBS9 TMCC3 CAPN9 GOLGA8H MBD3 CDK2AP2 NOX3 STOX1 CCDC148 SDC3 CLDN14 TMEM86B MLLT3 LMNTD1 CSGALNACT1 PAX8 HIVEP3 TMEM91 RPL17 DHX58 ULBP2 KNSTRN LCN1 SH2B2 ZIC1 PDIA6 PSORS1C1 WASHC2A FBXO11 FGF22 CFH F2RL1 AIMP2 GRSF1 EFHB LIAT1 SERINC3 ANXA11 EYA3 PSD3 TMEM87B SLC25A16 RYK KLHDC9 DNAJA1 GBP7 RELN PPM1N MFNG SIGLEC9 KIF1C SLC9A2 USP31 R3HDML SPATA6L SUMF1 LRRC49 ERLIN2 CCDC102A RPGRIP1 HIPK3 SLC38A9 ELF1 ASGR2 C2CD4C ZDHHC2 DEPDC7 PARP14 NPC1 RBM20 LRRC36 CTNNAL1 SLC37A2 PLA2G4C CHRNA9 CTBS SLC12A7 IGSF11 TXNDC16 THNSL2 GOLGA8K ZNF232 SPACA3 ZNF732 INPP1 NMRK1 ZNF257 CNN2 RALBP1 PHYHIPL DLL1 TAF1C TTC23 ERAP2 GLG1 EFR3A VASN DAB1 MGMT BRI3 EIF2AK4 UBE2I UBIAD1 TMEM200B SDK1 RCBTB1 NPHP3 A4GALT ZNF560 ZNF547 ENC1 ZNF345 STIM2 SIRAL2 CRABP2 DERL3 GPR84 PKMYT1 VASH1 FAM149B1 DISP1 UBE2J1 NKPD1 DESI2 VANGL1 NPNT RHD C19orf81 PITPNC1 SLC25A27 ARID1B COL20A1 VPS37D INSR RBFOX1 SERPINB9 MTO1 EMCN

Column: 41588_2024_2050_MOESM4_ESM.xlsx-Microglia-Gene
Genes (1789): CASP10 LRCH3 SLC7A9 NBPF26 DHCR24 TKT ZNF391 TMEM176B NEK6 TAGLN3 ANK3 SYT7 USP6NL TIMM17A MORC1 GCSAML AURKC EPHA4 SIRPB2 FBXO31 GPR161 ZNF304 TREML4 HUS1 MGST3 VPREB3 SIK3 NGRN LRCOL1 HS3ST3A1 TTC7B SLC35F3 PTPN6 CAMK2A HLA-DRA VPS26C ARL17A STX16 GLB1L ZNF222 MAP1S FIRRM PICALM ZNF496 RTTN NR1I3 TEX46 SULT1C2 HPSE SETMAR ATP7B TFCP2L1 CNPY1 KLHDC4 SPATA22 HMGN3 ARHGAP26 TBC1D10A TSPAN33 NTM MAP3K13 P4HB HORMAD2 USP7 COG6 MTCL1 FGF2 PLIN3 PRPF8 OR2AG2 CD244 JAML SLFN5 LILRB1 ZNF444 PLEKHM1 LYN NGB CMKLR1 CFAP74 CCDC122 UGT2B17 NAXD TRPM3 APCDD1L AGAP9 ZNF667 DNHD1 ZSCAN23 CERS4 CLEC18A GHRL BTN2A2 IMMP2L SRD5A3 CH25H HNRNPDL ABCB5 UTP23 MYOZ2 LRRC47 IGSF3 GAPVD1 ANKRD22 TRMU PPP1R14C XRN1 GUCY1A1 GFI1 CMTM1 PHF24 AGO3 RIC3 ESRRB SEMA6D GSTM5 GJA9 FOCAD CDK20 CCDC30 BUD13 ADAM28 BIN2 ALKAL2 RAPGEF1 THAP10 XAB2 NUDT7 KCNE1 PRKAB1 SH2D7 PGM1 MAST4 MTMR2 CD7 RGS3 TBC1D3D UROC1 PDK1 CR2 DLEC1 SLC9C2 PFN1 COL18A1 ALDH1A3 MXRA7 OR11G2 ADAMTS17 NUFIP1 HPSE2 AXIN1 TXNDC11 ARHGAP44 DNAJB6 TRPM4 KYAT3 CIB4 NAALADL1 GDPGP1 TMEM167B ARHGEF28 SUGP2 GPR137C FAM194C RAB27A LGALS3 RAVER2 USE1 MSANTD3 QPCTL CPNE2 AOAH AMDHD2 FGF12 MRPL23 PLAGL1 GALP ATP2B2 SLC47A1 CACNG5 TIAM1 TRIM69 PKDCC MRPS25 C2orf68 MPV17L MEGF9 RRAGA STK32C HEATR5B L3MBTL2 HSPA9 CYP4V2 TMCC3 NDUFAF6 ATXN10 CALHM5 ZBTB16 KHNYN SORT1 ITGB3BP CASS4 SGSM1 TTC7A WWOX CA11 RASGRP3 POLR3F TESC ACTA1 GIMAP7 HTR2B MGMT CASP5 METTL27 CTNNA1 TIGAR ROBO1 HIPK4 CFAP410 ADK UBE2D1 RPN1 B4GALT7 NEMP2 SPSB1 MISP SLC5A9 LRGUK SPACA3 COL15A1 OSBP2 LACTB TRIM37 DDO PLEKHA2 HNRNPM WDR25 WNT6 ZNF641 PACS1 PRAM1 MYNN ZNF561 WIPF3 MAPK8IP3 LIPA DMKN SHLD3 ZNF75A CFD APC2 HLA-C RPUSD4 PARP14 GABARAP MS4A14 CDCA2 CALCR NFIB JAZF1 HHIPL1 TAB1 CLEC20A HS3ST4 F11R DCLRE1C UBTF KCTD1 HLA-DMA TAS2R46 GLCE IGSF11 RNF150 KDM2B ERICH1 DRC8 TMEM200A SYT14 MYH8 SH3RF3 TSPAN5 DCPS VIPR1 HMMR LRRC42 DCHS2 PIGR PRRX2 ABCC3 NPHS2 IL12RB2 TMOD1 PMAIP1 NHERF4 BSPRY DDX25 LMCD1 ADARB2 C1orf162 CHST15 PRKCH KCTD17 GLDC THPO TRIM63 ZNF610 DPH1 HABP2 MFAP3 PDE4B ACTA2 ADORA1 SOX1 ELAVL3 FERMT2 PLEKHH2 AHRR COLQ CIB1 TBC1D10C AQR ZNF589 ZNF83 CDK10 TOX2 TMPRSS4 SLC44A2 RRP7A ITGB1 C1orf226 KCNIP1 FREM1 ANKRD35 DMRT2 SLC35G6 CPEB4 EPX C11orf21 VIM HERC5 GJB4 LGALS2 AMPD3 CD151 MYO5B LPCAT1 TOP1 MAP4K1 PCNX2 CRY2 ZNF564 GFI1B NLRP4 GRIN2C DLX4 XRCC2 CFAP52 SACK1G KIAA1958 NDUFB5 TRIOBP BCL2L14 PAG1 CPAMD8 SLC39A1 GCC2 MRPL14 ECI1 AASS TLN2 HDHD5 TTR MYO16 NPAS3 EPHX1 RAB33B ACTR3 PDXDC1 CALHM2 MRO DYRK1A CLEC19A PIAS2 ENGASE ZNF500 OR3A1 MYBPH CCN4 OTULINL MLANA STK38 PTPN14 SLC6A16 FCAR ANKUB1 RIPOR2 ZDHHC21 SFTA2 SOHLH2 PEX6 IFIT2 CCDC92 SUCNR1 TTC12 CORO2A BIN1 DRG1 RAD18 MRPL46 PILRB SUMF1 IRF9 ENKUR KCNG1 DHFR2 ZNF454 ATXN1 RBM12B MTX2 TTC6 USP43 RASSF4 HNRNPH3 SLC35F2 TMEM131L SEC63 ST3GAL3 GAL3ST4 FARS2 TRIM58 RBBP9 NDST4 SMIM12 OSCAR GINS2 KIF26B ESRRG ENPP4 DTX3L UAP1 TAS2R19 PXDN MITF PLEKHG6 ZNF512B RALGPS1 DDX43 ADAD1 CLDN9 ARHGAP21 RFLNB MOV10L1 DLX1 TMEM163 RAB3IL1 TEX51 RAB35 TCP11L2 SPATA20 SMOC2 SPCS3 FILIP1L STEAP2 RPS6KA5 SIRT6 CCSAP PWP2 GSPT1 SLC25A37 RGS13 MOSPD3 ADAM12 IGFLR1 LYZ BBS4 QTGAL SPINT4 CHD1L DYM NLRP7 EPHA3 RGS2 CRELD1 SUCLG2 RPS6KA2 SUPT6H SRSF2 MYO1A CXCL8 KLRD1 DNAJC15 HSD17B13 FCGRT EBLN2 VN1R1 MFSD6 MYH9 XRRA1 OCIAD2 SPMIP2 ANGPTL6 SIRPA NCAPG SLC71A2 FCGBP AGAP3 ZNF257 LIPG PRKCZ PCBP3 CFAP69 CHRNA7 APBB2 ZNF415 ME3 ST18 PPHLN1 RIMKLB UCP1 GAA TRIM66 LRP8 CIMIP2B NUDT12 GCNT3 GCH1 IGHMBP2 UFSP2 TMPRSS5 AKT1S1 ABCG8 LILRB3 CAPZA1 TNFRSF17 BICRA APCDD1 PCM1 FN3K PIWIL2 MBLAC2 YY1 BRD1 SPNS3 USP53 ASCL2 ARHGEF10 TASOR2 TBX19 NPIPA5 FOXN2 DOCK4 AKAP10 SLC35A4 FADS2 STRBP ADGRE3 CENPC GPBAR1 NME4 KIF18A MICU1 RHD CAPN7 EIF2AK1 IFT38 CHI3L1 RIN3 RFX3 NQO1 BTN3A2 TANC1 VNN1 PCDHB9 MLLT6 SERPINB9 HELZ2 TLR2 PLB1 CMTM4 RPAIN SSU72 ST8SIA6 CORO1C FAM107B NPIPB2 CLEC18C SP3 COPB1 GSTM3 VSX2 LY86 UNC119B SLC4A7 HAGH DLEU7 CLU EMC2 CDH17 KLKB1 ZNF736 CENPA GSDMA MAML2 CENPS CSNK2B SETD3 SLC22A5 F13A1 CCL2 KDM4C ALG5 ZNF320 FOXJ3 ATG10 PLK5 DAAM1 PLEKHH1 CDCP2 DCAF12 KIF5B UNK ZNF765 GAL3ST2 HIC1 GAPDH GBP3 SPOUT1 CNOT11 SAMD1 ZDHHC13 SYNDIG1 EDDM13 ST6GAL1 GFPT2 HOGA1 NGFR EBPL GP6 OLFML1 TTC39B MANSC1 AXIN2 MED31 BCL2A1 DBF4B HLA-DQA1 RRAS GPR65 NIPAL1 C12orf42 TRAPPC6A UCP2 FAM3B ITGA4 HAVCR1 DFFA PARP4 ZNF281 ZNF107 ABO ADAMTS15 TAGLN MUC22 TSPAN9 SLC28A2 TADA3 LIMD2 PIGF U2AF1 NOCT CBX8 MSR1 IK BTBD10 NAGK MAPK1 DOK7 CRYBB2 LPP HDAC3 CLHC1 SLC16A13 CARMIL1 TICAM1 FXN FGF17 MRPL58 MAN1A2 CNOT6 ZNF718 ZDHHC2 CENPP TNIP2 JAM3 ELF2 MMP15 C1GALT1 CHPT1 IDNK TAF1C ARHGAP12 DCTN4 ZNF699 ZFP57 GRID2IP PLIN2 ZNF701 GTF2H2 AKR7A2 OPTC KNOP1 MYO7A SLC6A7 ADAMTS12 ANO5 PRKCQ CYP27A1 RPEL1 HMG20A PLAA SLC28A1 SNX18 GCM1 TTC23 CLUL1 STK10 CA8 KIAA0232 ENO1 SIRT5 ATP5F1D QSOX1 LEKR1 DCTN5 TIMM8B PLCXD3 CDC42EP3 GRHPR PITPNA MYBPC2 VOPP1 RNASEH2B ZNF253 NAT1 MAP2K5 SHB ETS2 CLEC2D CCSER2 RDH8 C11orf96 FOXH1 TM4SF19 HLA-DMB KIDINS220 COX20 NOX3 NAV3 LBH FGF7 SCARF1 SETD9 TMTC4 NOTCH1 FAS LRRC4C HDDC2 TMEM45A GAN KCNMA1 ACTN4 NEURL2 RUFY4 ARHGEF18 CNN2 FXYD5 S100A9 VMP1 CYBC1 DOCK8 ZNF334 CCNB1IP1 DPYSL2 SACK1E ERV3-1 RNF168 EYA1 CCDC27 GNPAT GNG13 PEPD LIMA1 MED13L OR7D2 CSPP1 DNAJC13 KCNN4 SLC67A1 C18orf32 DIP2A GNAQ MYO1H FGFBP3 PDXK INPP5B TXNDC15 EPHA8 TRUB2 ERAP2 CXADR ITGB5 SERPINF2 TRAPPC9 SETBP1 MIXL1 APBB1 MUSK CGNL1 KNSTRN VANGL2 FBXL17 GPNMB FOXP2 NSF TSGA10 CDK17 AARD TTC14 SLC52A3 ZBTB35 CAST NLRP5 SLC5A5 CEP295 MSH4 SLC68A1 VLDLR TMC3 ZNF382 LRCH1 YJU2 TAPT1 RBMS1 CRYZ OPA1 PLTP ATP6V1A PICK1 DNAJC17 ETS1 ZNF100 RAP2A FAM32A SH3RF1 ADAMTS18 GGA3 PSAP FGL2 GMPPB WDSUB1 GPX4 ZNF594 TGFBR3 ELAVL1 CLEC12A CEP85L DAPK2 PARD6G HLA-DOB LARGE1 GRIP1 NLK OGG1 SYNE3 ABL1 RASAL2 TFIP11 SIGLEC12 RRP15 MUCL1 MYLK2 FAM184B TCAF1 ZNF215 ARFGEF2 ULK4 TIPRL GPR132 TMEM161A AFTPH CDH23 EPHX2 IRS2 FRYL PADI1 MKNK1 HTR6 PRDM5 ZNF593 ESPL1 CTXND1 ZNF490 ZNF503 PLVAP RORA PCDHGB2 HDAC4 CSNK1A1L MTG2 TRAM1 LMOD1 C19orf33 FCER1A PPP1R9A CD300LF SIPA1L1 IL4R NAV1 PRKCB MELTF CYP46A1 GATA3 WNT5B SAMD7 PPID ZC3HAV1 TAS2R20 ELMOD3 SYNE1 EBF2 FAM241A HBQ1 HEATR4 TMEM200C DPY19L4 SCNN1A SLC24A4 PFN4 ARHGEF37 TTLL4 ZFYVE28 ACOX3 MCM3AP HLA-DRB5 POP7 CPM C1orf232 SGK2 TESPA1 ZNF429 ZNF608 CELA3B PLD5 N4BP2 CEBPZ IFT74 VSTM4 DST NFKBIE MYOZ3 NPIPB13 CXCL12 TRIM68 DIP2B UNC5B SLC5A11 SIGLEC7 PAX8 PIBF1 UNC5C CRHR2 RAF1 BAZ2B TRIM61 NT5C2 ECI2 VASP NAT14 CLINT1 MAMDC2 RCBTB1 SPATA7 PITPNB VRK1 SLC31A2 CCZ1B ANXA2 LDHA ZMPSTE24 MRE11 GLB1L3 CCDC32 AMBP FFAR2 NYNRIN RBM45 TGM4 UCHL1 LDHC TRIP13 EIF4G2 THBD PHETA2 SLC25A22 FCRL3 STRA8 NLRP2 TTC3 DDR2 PCLO IQCE JAM2 MXD4 COX5B CLCN7 DLL4 DLGAP2 SPATC1L RGPD4 KIF26A TBXA2R GRB2 ITGA3 PDE3A ORMDL1 NMRK2 SLC18A1 LAMTOR3 GRK3 EFL1 SDHAF3 FAM53A SIRPB1 GPT BICDL2 METTL24 DNAJA4 ZNF232 C18orf63 ARHGAP20 THRB PARM1 LMX1B ANKRD54 PHTF2 GDF9 INHBE SDCCAG8 C5orf47 BLM STPG2 MRC1 F12 SNX11 ABLIM2 GRAPL POLR2F CLDN7 FIGNL1 SIRAL2 NECTIN3 SLC7A6 NFE2L3 XKR9 ARHGAP15 NUP98 ARMC9 NLRP3 PIAS4 RHOD TPD52 DCT CPPED1 ZNF521 LSP1 INPP5E GALNT8 MTSS1 TAF1B PRUNE2 GPR135 GPRC5C FOXB1 CACNB2 BIRC7 TMEM270 NAF1 SLC43A2 CAPRIN1 NKX3-1 ATG7 GGT7 SMIM8 NPFFR1 LRRC37A GNA14 SUSD6 FTO DYSF PLEKHG1 CHML MTHFD1L GNAT3 PM20D1 HSPA13 PLEKHA1 HCFC2 CDC42EP5 GSDME UBE2N DRICH1 UBC CES1 DAB1 COQ5 LPCAT3 MAVS GPR35 TPT1 CABP5 ANKDD1B RPL7A DNAH6 TGFB3 MARK3 MFN2 TNFSF15 GALNT10 INPP5F SOX21 FGF20 SLC45A1 ZFP14 SLC25A10 TEX264 BBIP1 SULT2A1 NUP160 CABYR EIF3CL CLCNKA TTC9B SVEP1 FUT8 SIK2 UBA52 CCDC163 PUM1 TACC3 NRP1 TTC39C WDR64 CD59 CFAP43 ZNF84 GSN USP29 PWWP3A POP4 PKIB PLCL1 DENND1B MGAT5 PTPN12 TSKS KCNE4 KIF16B MANEAL RARB S100Z GPR171 NRF1 ASB5 FAM110B FOXA3 ZRANB1 ADCY3 ARL14EP NID1 CIMAP3 LIMS1 PMEPA1 PTGER1 MUC20 ZNF471 SEMA4A NEO1 TMEM106B TTF2 C1GALT1C1L RPSA KMT2E KLK15 POTEI TWIST2 LSM7 FAM135B CCDC85C CDKN2AIP SRA1 RBM17 RADIL PELP1 TYW3 BOP1 SKI HHAT ACCS ITGA6 MASTL ZNF750 ARL5A LGSN SCGN PRMT3 NBPF3 URB1 ADAMTS14 C16orf78 ZNF804B NDUFAB1 FAM86B1 MRPL43 RBM44 ZCCHC2 SPTLC1 WBP2 PLXNA4 TPRA1 DNMBP MX1 LENG8 GPR141 MYOM3 BAK1 MZT2A CD209 NSMCE4A SUSD1 DCPH1 AIMP1 CKAP2 PNPLA7 RETN ANKH FHAD1 CTSB SIPA1L2 RPA1 DDX20 LILRA4 NUCB1 NOP53 COLEC11 STOX1 TBC1D12 CHN2 TENM3 ARHGAP10 G0S2 ARHGAP31 BACH2 SLC36A2 MSH2 PCSK4 LILRA6 POLE2 SDF2L1 GIPR GPATCH2L APTX SCAMP4 THBS3 OR2AJ1 SYT9 MSRB1 METTL6 NSMCE3 EXOSC6 MCF2L DMRTA1 FCGR3B AHCYL2 ING4 BNC2 CASP8 ADGRD1 KLC2 OR7A10 ZNF660 AP1S1 CCDC69 JMJD1C ELF3 ST6GALNAC3 OPN3 GAS7 ARHGAP22 CCDC15 ARSJ GLIPR1L2 PGM2L1 SERPINE1 PSMC6 MICU3 IRF2 MC4R MRPL19 ROR2 RAP1A GPCPD1 ALDH1B1 A2M GIMAP5 NBPF9 TMEM39A ADNP AHCYL1 IZUMO3 XKR5 BBS5 PID1 SLIRP ZIM2 FGF9 EXOC1 ZNF285 NIPAL2 ADRA2C RASSF10 RGPD8 CACNA2D2 NAAA STEAP3 TRAPPC10 MR1 POMZP3 GPR155 P2RX5 PTPN7 CCNG2 ZNF556 ZNF836 CYYR1 CYB5A RWDD3 ASAH1 REX1BD SEMA4D SPTBN5 TSPAN14 SLC7A5 MRPL38 ZCCHC17 ROPN1B TIPIN PGPEP1 CHST13 KLHL6 SH2D4A TSPAN32 DCAF10 PTGER4 PROM1 RAB21 LRFN3 ULK2 RASGEF1C NSG2 GNB3 KCNC3 ATOH8 RAB23 PAK2 RIPOR3 COL23A1 HLA-A HSD17B7 THRAP3 FES SLC36A1 SCIMP ICOSLG LSM14A PLAC8 TMPRSS15 UBA5 SORBS3 MPZL1 AUTS2 RGS18 LRRC8B REM2 CIITA SAXO2 EIF5A USP6 ECHDC3 CABLES1 DOC2B HEPACAM2 NBL1 SOX5 PAK1 IGFL4 TSPAN8 SEMA4F ANKRD36B ALG1L2 BICD1 MFGE8 C12orf76 P4HA1 RPAP2 NDUFS5 EGLN3 DBI FAM135A CDYL2 NPR3 ZMYND12 MTA2 NELFA TJAP1 ZYX TTC34 HLA-DQB2 ZNF208 APOC2 SPC25 ZNF273 SMUG1 CMTR2 RPL11 CD86 GLCCI1 PSMD14 CARD11 ZNF469 TCAF2 TMED5 TMIGD3 FOSL2 COP1 BTNL2 FOXF2 HOPX TNS3 SORCS1 GPR12 DDX11 ZNF586 ZNF707 NIPAL4 PCDHGB4 OR3A2 WDR53 FAM110C TEK C2CD4D NAPRT ALG1 NPTX1 ZNF506 PPP2R1A KIAA1549L ZP3 ARHGEF19 GALNT2 TLE2 MINDY2 SUSD2 SRSF3 ACTC1 EFHB SNW1 RPS25 PCED1B LRIT3 LINS1 CAAP1 CYP26C1 SPON1 ETV3L AKR1C1 CAT CHSY3 ABCF3 S100A8 DTNB MAP3K20 SOWAHB DMAC1 C8A PLPP1 TMPRSS11D PPP3CA PKP4 NSUN2 NBAS CPNE5 BEND6 SHROOM3 GNB5 AKNA GZMM LRRC37A2 SESN3 MPPE1 RBM11 RCSD1 RPL39L ETNPPL PPIE TCIM SARS2 C6orf163 NAPG JUN BRINP2 ANKRD36 NAA20 PLGRKT ATF7IP HASPIN AGPAT5 ASGR1 STX2 TAF1D FCHO2 AP1S3 FAM110A ATP2C2 IL15 SLC2A5 COL4A4 C14orf93 CASP6 MED23 TRIM29 ASPM CAPZB TMEM243 CAMK2B PTP4A3 PGGHG ERVFRD-1 NKAIN4 TDRD10 SNX19 MCC NFATC1 AP5Z1 IFNE SYT17 PEX26 SDK1 NOS1AP MGLL SULT6B1 GSTT2B IL18R1 CWF19L1 HNRNPR LYPLA1 TRIM44 FBXO15 DNM3 SLC25A19 RPS26 PTPRM KRTCAP2 PHIP PASK NSG1 MTRF1L FMC1 ZNF534 HOMER3 TNFRSF11B INPP5A PPP6R2 B3GALNT2 PTK2B EID2 TIAL1 ME2 ZIM3 THNSL2 TEX26 PNP BAHCC1 VAMP1 EP300 APIP ANPEP ALG14 PIP4P1 DENND1A FAM76B RINT1 PLXNC1 NUTF2 PAXX APELA AFAP1 B9D2 NT5M RELCH LURAP1 PLGLB2 ERLIN1 CCDC152 KCNQ5 MMP1 MEI1 INO80B DOCK10 MLH1 MPHOSPH6 FSAF1 CCAR1 AURKAIP1 TRAPPC12 ZNF649 SMIM35 THBS4 CIMIP4 DCAF15 CIRBP FBN2 SMG1 MPZL3 BRD7 PYROXD2 RAD51AP1 HLA-DQB1 CBR4 CYTH4 ENTPD4 DCLK2 DLL1 SPATA1 STAB1 PARS2 PDIA5 LYZL1 KANSL1 RARS2 PLA2G4C PPT1 STAR DKKL1 EPDR1 LMO1 SIDT2 NEB UBE2G1 CRHR1 DMRT1 NMRK1 POLR1A PER2 ARRDC4 C2orf69 MYOM2 SERPINF1 PIAS1 MYCBPAP RAC3 B3GNT8 NFIC CYP20A1 SYCP2L SLIT1 CDHR1 SHKBP1 GLO1 FAM89A CHST2 C6orf62 WDR18 ARL16 GBP4 SLC22A16 LSG1 HCFC1R1 CTCFL LRMDA ZDHHC14 ERI1 SLC2A9 ZNF524 DLX5 ZNF763 IDUA VNN2 POLR3B ZNF124 SHPRH RNF2 CNGA1 LIAT1 ADGRE5 CRYBB3 MOCOS CTNNA3 TYW2 LGMN PEAK1 ACSL5 DIRAS2 RAB39A SEMA3C MPC2 SARDH RSL1D1 APOLD1 TMEM132E CYSTM1 HTRA3 ZNF181 NPIPB12 CCDC7 HLA-DRB1 PLCD4 SLC7A2 VASH1 ITGA9 ARHGAP24 SLC39A11 CDH13 ENOSF1 JDP2 FEZ2 NUP210L ZNF676 PLBD1 GLE1 DPH2 NQO2 LMNA GARNL3 PLEC ATXN2 VPS9D1 ADPRM B3GNT3 TMEM229B GPR180 DPYS PDP1 NRDC LILRB2 OR52K1 ADAMTS9 TBKBP1 ARL14EPL GNLY IL18 PTK2 MSX2 MMP17 ERAP1 CAMSAP2 SPATA6L GPRC5B SHLD1 CPNE4 CPVL TTLL5 FBXO34 OR6A2 PRCD GRK5 LY6G6C SCIN TUSC3 IWS1 POU5F1 CHRM5 SPIRE2 AKIP1 SMTNL2 SDC1 PTPRJ PRKCA BCAR3

Column: 41588_2024_2050_MOESM4_ESM.xlsx-Pericytes-Gene
Genes (501): PCDHB8 ACCS NOSIP MAP3K13 HLA-A RNF181 PRCP PSORS1C1 HLA-DRB1 ZNF208 TMEM221 UBASH3B REV3L SPEN RHD ADGRG3 GRIN2B MYLK2 DDX51 CA8 SRSF10 ASXL2 TTC14 PLEKHN1 FAM76B CAPS2 HEATR6 COLEC11 PHF14 SEMA5A GCDH CYFIP1 ADGRE1 HLA-C TRADD RIPPLY2 SLC16A9 TET2 PSCA TTC3 CNST NBPF26 TRAPPC2L HORMAD2 PM20D1 TIMM22 PKNOX2 RPS16 ANO3 SDC2 PPP4R1 SKA2 FOXD1 RAD21 OR2A5 SEC14L1 CCN6 SPMIP8 LNPEP IMMP2L ZNF652 GTF2H2 GSTM1 SIPA1L2 TMEM81 TAS2R10 ZFP57 RIOK3 RABGAP1L GIPC3 APP IFITM2 ZC3HAV1 STXBP4 VAMP3 COL24A1 NPIPB2 SLC25A30 FRY SCUBE1 BOD1L1 TG MYT1 PDE8A MED24 C11orf42 TRA2A RPS6KA4 DENND6A FRMD3 FBXL3 IFNGR2 CLEC1A HPGDS SNTG2 ITPR2 GPALPP1 WNT10A AANAT NBEAL1 UGDH MAPK8 NEU1 PAXBP1 FBN2 WWOX LRSAM1 KIAA0232 KAT5 TPM4 KLHDC4 AEBP2 TOGARAM2 TMEM191C HLA-DOB BICC1 WTAP ZNF416 CLHC1 SIRAL2 DDX11 TAF3 DYRK4 KCNA2 TAMM41 SIRPB1 RPS26 CNGA1 SORCS1 GCM1 SUMF1 GLIS2 RBM20 MCC CABCOCO1 REEP2 FMO3 ZNF473 OPTC UBE2U C13orf42 SLC19A1 LTBP1 PTPN12 MAMSTR MT3 UCKL1 RRM1 FOXN2 BCAR3 AHRR CFD A4GALT NIPAL1 PDSS2 CNTN4 RNF139 HPSE2 ZNF160 MRPS7 ZNF648 MLEC NTM HEMGN FRAS1 STRA6 UBA52 XAF1 PAX8 LDAH MICA TIMM8B C1QTNF1 LRFN3 MRPL48 CD58 GOLGA8S SAR1B NEURL4 TRPC6 REST SLC3A1 IL33R THNSL2 LDHAL6A TAOK3 CD6 OTOP1 CRTC1 SCMH1 SPMAP2 STAT4 MYADM PDE1C MMRN1 SGSM3 DNAH11 PDCD4 RNF111 GSTM3 XKR9 CCK ANKRD36 SV2B PRDM6 FAM43A MROH6 RREB1 KIF16B PLIN4 RIPK4 GDNF ZNF100 RNF169 GALNT17 GALT UBA3 HFM1 RCC2 HACD2 SYNM EPB41L4A PRPSAP2 RADIL SMOC2 DHX9 GAPDH SOAT2 DHX34 NODAL SPATA12 BNC2 GPAM ARL1 MAP6 C6orf141 TMEM60 HRH3 ARL5C BCAS4 TUBA3D PRKCG CCDC122 ADARB1 SGCA CAST KCNG3 TMEM196 HLA-DRB5 CDADC1 EPB41L2 GPAT3 EXO1 KNSTRN CRX SHD GRB10 AQP4 CD28 AHSG RORA CHMP5 NTRK3 ECE1 SH2D3A BFSP2 ANXA2R HLA-DMB SPTSSB RCBTB2 LY6G5B ERMAP CCDC25 RPTOR RIMS2 BBS9 NQO2 CCDC154 CD4 MRI1 PRKACB C20orf202 CENPP PERP MXRA7 IL17RD WWTR1 NLRP11 SLC1A7 TPD52 PSMF1 ETFBKMT HLA-DMA COL18A1 CNBD2 SPINK5 HTATIP2 MAFK ADGRL2 ICOSLG CCDC42 WDFY4 YTHDC1 CCDC3 KCNE4 MYOM2 RBM6 PCNP ADA2 CAPN11 AP3D1 HLA-DQB1 DMAC1 P2RX5 SLC38A11 USP6 TMEM14C FGF22 MOV10L1 ARL15 GSTM5 ADGRG7 SLC1A6 ITGB6 DCAF10 POU2F3 PAFAH1B2 IQANK1 U2AF1 SPTLC3 TMEM215 SLC2A11 EXT2 KCND3 PRSS57 PITHD1 PSMC6 HIPK1 NIN ERAP2 APOD MS4A6E ZNF732 ARL17A ALLC KRCC1 CILP PEG3 TXNL1 PIK3CA XRRA1 ZNF232 DEAF1 IGF2BP1 THOC6 C4orf50 EPG5 IRX2 EXD1 PITRM1 CUBN UBE4A PLCB4 RPL32 EZH1 TRERF1 DLGAP2 CPB1 PSMA3 PKP4 PTPN2 MAGI3 CORO1B TPBG NAV3 ANXA4 MINDY4 CAAP1 BACE2 NSUN6 DNAJC21 L1TD1 RFXAP BHMT2 TRIM69 MAP2K5 AGTR1 LPGAT1 NLRP10 LARP7 ZDHHC11B RGS3 PKD1L3 ANO5 GEN1 HDAC9 PCDH17 REEP6 APIP MARK3 MESP2 PEX10 ADAMTS18 MSH4 SPRED2 SLC39A8 CASC3 HMCN2 TRIM33 PWP2 ADAM17 ANKRD36B ITGB3BP CIT VNN1 CRHR1 SNX19 FRA10AC1 RHEBL1 RAVER1 ZNF587 TADA2A FKBP1A CYBRD1 MS4A15 GLIPR1L2 KNOP1 RABGGTA TMED4 GLCCI1 VDR SYT5 ZP3 FOXC1 ZNF586 ASPH FAH LMAN2 PPIG RAD52 GABBR2 ADAMTS2 TGFBR1 LRRC37A2 SLIT1 CCDC32 KCNV1 PER3 SERINC5 GCSH ZNF148 ZNF816 LDLRAP1 GEMIN2 CAV3 EFNA5 PSTPIP2 FOXP2 TRAPPC12 RBM17 BICDL1 DEMA1 PLOD1 CBLN3 ATP10A FBXL2 PON1 ZNF519 TCEA3 DNAI2 HERPUD2 ENTR1 CCDC116 HNRNPC NAV1 IL23R ZSCAN31 PDIA2 ORC4 PITPNB RABEP1 SLC23A2 TRPC7 BTBD16 NAPRT PRR16 SLC30A6 NAGK KLRK1 PLXDC2 KANSL1 SULT1C2 LCT PLEKHB2 CCDC178 RP1L1 AKR1C1 SLFN5 SOS2 SLC67A1 MX1

Column: 41588_2024_2050_MOESM5_ESM.xlsx-Astrocytes-Unnamed_2
Genes (830): CNTN3 DBF4B MGST2 PCDH7 AKT1 ESRRB SLC39A7 NPIPB9 FCRL4 LEKR1 TATDN1 CLEC2A OR2M4 SETD3 CATSPERQ PRRT2 PGPEP1L DEFB136 ACAN PLRG1 EFNA5 STAM2 SORBS2 SMLR1 SH3RF1 IDH2 WDR25 SERPINB10 SYNE1 TAS2R14 POMC FEM1A OR2L13 PKHD1 GSTM1 PSORS1C1 CPSF3 CAMK2A ADCY1 UBASH3B DHX35 IL20RA ARIH1 ERAP2 MRPL18 PHOSPHO2 SPEF1 PSMB5 RIMS4 YWHAB RIF1 CIRBP RNF216 PDGFRB ACKR3 ADH7 GFPT1 SCAMP3 SRSF1 TTC34 NISCH KIF6 JAKMIP3 NUTM2E KIF3A RABGAP1 SEL1L3 PLPP2 CAPN9 VPS8 TP53RK C1orf52 FOXD1 SMAD1 LSMEM1 DMXL1 STX2 CCN6 PTEN MGAT1 TXNRD1 SCCPDH COQ9 PLEKHJ1 OGDHL GALNT9 RABL2A CH25H SNCA S100P MYBPH SLC43A3 URB1 PRKD1 NXN ZNF311 DNAJC6 GBP7 SCAF4 CD164L2 LRIT1 EFEMP1 CTNNA2 GADL1 SHLD3 SMIM10L1 ADGRG7 PPP4R1 POU2F1 ZNF438 SORBS3 ZDHHC6 PRXL2A CASP14 EPB41L4A GUCY2D ANGPT1 ZNF530 KRT12 ITFG2 RAD18 ACP5 ZNF496 SALL1 MRPS31 SPATA45 ZNF695 TAS2R19 C6orf132 MALT1 SNAPC2 FRA10AC1 PDE3A BTG3 ZNF544 KLHDC10 TMC1 MCF2L2 HHEX ZNF638 PTPN5 SOAT2 BAIAP3 MCEE GABRA4 TMEM209 ARHGAP32 CDH13 GRM7 MR1 TDRD5 ECH1 TAS2R3 TOGARAM1 NPHP3 TRIM6 SOX2 FMO1 CBS MAT2B POLR2J2 BBC3 VXN GGT5 RHNO1 CCDC60 MEDAG RTCB PRTFDC1 EPB41L2 DDTL ZNF317 GK3 DCAF6 SLFN13 SMIM20 TBC1D3D DDX25 ZDHHC2 FGD6 TAF3 ADCY9 CEBPZ GPR171 HBS1L TDRD15 FOXJ2 CHRNA4 DMAC2L C11orf21 TNFSF12 SULT1A3 TAMM41 DMRT2 METRN IQCF2 HLA-DRB5 ZC3H12C COL5A1 ZNF470 SEC14L3 SLC6A1 SPIRE2 RASL10B RPAP1 SAMD4B ZNF121 TP53I11 SLC43A2 ESR1 SYN2 CYBRD1 KREMEN2 ARHGAP18 HDAC11 DENND1A SRRM3 ATP9B B4GALT5 SMAD9 MDGA1 ARB2A SERF1A EIF4E3 GLIS1 RSPH14 RARB LRG1 MYO7B ZAP70 DZIP1 TNFSF9 PCDHGA12 ADRA2B ZP3 TBCK LCORL VMAC TUBA3C MRGBP SNX8 CACNA1B AGAP9 OLFM1 MMP9 KRT7 RGS14 ZC3H8 RIN3 RHBDL3 ZNF302 EEF1AKMT3 BLOC1S5 ZNF639 SYCP3 CPS1 PDGFB KLF11 ZNF791 PCDHB8 TMEM72 GPATCH2 FCGRT ZNF214 EGR4 ACSS1 OR2L2 CPE IL11 CRISP1 SSUH2 UPK1B SKA1 TAS2R8 TXNDC15 FREM2 ZNF775 LRRC37A NMBR LIMD1 RNASEH2C CPNE2 ENOSF1 GPR19 DNALI1 ANPEP MED17 MRPL58 PLEKHF2 ZNF19 AKT2 USP29 GPNMB ZNF503 SLC35E1 RAB5IF ASB1 ZCCHC17 UBE2H ICOS CMIP C3orf52 PXYLP1 MAN2C1 TMEM106B DRC11 POLR2D PLA2G6 DALRD3 PAFAH1B1 ZC3H12D TOGARAM2 EVPL CSF3 MBOAT2 OR7D2 SIRPG MAP1LC3B2 CENPM WDR59 QRFP VIM DPT KL ADGRE2 PSAPL1 IGFLR1 FLYWCH1 EXOSC6 POLR2F NPTN SPECC1L ARL17A DNAH6 NBPF19 CHST8 CD151 F11R DHRS4L2 CD33 SF3A3 BPHL RHD TSPAN11 KCTD13 SRI TNFRSF10C PCDHB9 AHCYL1 FLII HNRNPC SOHLH1 MFAP3L ZNF146 MAD2L1BP THBS4 HSPA1B KCTD15 HELB PATE1 PCDHA10 ZNF491 MAGEL2 FGL1 AFDN PCDHAC1 NID2 STK32B FUT7 KMT5C ESPNL SUMO3 MAPK6 PANX3 RFFL ULK4 MAEL ATG14 CYP2E1 ZBED3 FKBP11 NGEF TECTB AS3MT ZNF100 TPH1 BABAM2 ETV2 RIBC2 INKA2 UBXN2A NPIPB2 NPIPB13 MEF2A PCDHA9 KLK12 IRX6 PRODH SMYD3 MYO1E RASGRF1 RANBP9 UTF1 HP CCBE1 HCFC1R1 FOXK1 MTAP CCDC9 BBS12 FPGS GRHPR ICE1 FOXD2 ADAMTS8 RIPK2 AKAP12 CWF19L1 GATA2 VWA8 KTN1 FDFT1 EPHA4 SLIT3 ZNF281 P2RX6 TECPR2 NEMP2 CHST1 CNGA4 MIF4GD SPEG OR2A14 KCTD8 FSCN1 SCFD1 SNX31 HRH1 IFITM1 IGF1R NOMO2 VPS13B BUB3 UCHL3 FRMD1 MAP3K2 OR1D2 LILRA5 GOLGA8B LRRTM1 ZSCAN5A HLA-DRA ZBTB7A MTMR3 TCIM DMPK MATN3 MED13L HECTD1 DEPTOR RHCE DPY30 ADIRF LYLDT1 SNORC MS4A2 SIRPB2 GPR37L1 RALGPS2 SSTR3 SLC5A11 PALM3 SLC9A9 CHD5 SHLD2 LPCAT3 PYGL SERHL2 GOLGA6B TMPRSS7 RNF8 PLGLB1 KLRC2 QRFPR DUXA GRAMD4 CHRM5 CATIP SMG7 ADCY8 PEBP4 SWSAP1 NSUN2 CALM3 RBSN RIMBP2 RNF39 GPR156 NAALADL2 PIP5KL1 DLG2 SMC2 SFRP5 ZFP28 SMUG1 HACD2 NMT1 SLC37A1 SPTLC2 TAF15 USP49 TRMU POU5F1B SLC35G5 BRAT1 OPN1SW SLC36A1 HPD IKZF1 DDX1 COL27A1 MS4A18 NUP98 ADGRV1 NSA2 RPL26L1 CXCL9 ONECUT3 SCN1A ZNF521 TMEM192 PADI1 SLC39A12 DGLUCY LUM ARMH3 ATP5F1A TNS3 HOXB3 CA8 NUFIP2 SOHLH2 GMPPB COL3A1 SCARB2 DYRK1A PBRM1 TRIM24 OR10K1 LIN54 MLIP EMB NSMAF TRAPPC9 MYCT1 ADCY3 SLC36A3 HSBP1L1 ABTB2 CAMKMT ZMYND11 PCOLCE ATP8A1 SLC2A10 BTBD7 SCRG1 FAF2 ZNF177 UBE2U HADHB SFXN4 AP2A2 PAWR C12orf76 GSG1L2 ANKRD28 TLE3 POLR2G SLC26A11 SLC9A8 ZFP30 CXCL11 CRIM1 CFHR3 TDP1 NAV3 STEAP2 TRIM68 ZNF559 UBA3 CHMP4B SETDB2 HLA-E CHST9 RIT2 TPST2 MCUR1 FEN1 MYO6 OSTN ZNF836 IL22RA2 NUDT16L1 ZNF354A TPSD1 CHD7 NLRP6 C6orf163 NDUFC2 KCNS3 MAP3K13 MPRIP C5orf15 FGD4 SCLY RBM24 RWDD2B LIAT1 PLEC MYH2 CIMIP1 PLD5 SLC7A6OS NECTIN2 KISS1R NTSR2 OSBPL6 TRIP11 CAP2 KCNMB4 ELOA2 REPS1 IGSF21 FXR1 DHX33 AUTS2 VWA5B1 TEX9 KCNV2 SIRPB1 PLA2G4B CALCRL CDSN HYI CLDN4 SPATA3 CD164 BCL2 BRD10 SLC25A29 APBB1IP SOWAHB LOXL4 PIF1 OR1E1 LRRIQ3 LIN37 RTF1 VAT1L SSPN CCDC50 ADCYAP1R1 SYT10 ZNF76 BCAS1 ZNF770 ANKRD24 JAKMIP2 NPIPA5 FBXL4 PCNX4 NPAS3 IFFO2 EDEM3 FREY1 DEAF1 TFEB SP5 TNFRSF14 SLCO1B3 PASK CAPS SMARCA2 TC2N PDXP SLC7A8 ZNF804A COL5A3 ADAT2 C1QTNF4 C5orf22 JRKL CELSR2 ZNF880 DIP2C POMZP3 CLIC3 TOMM34 SOX21 SNX11 COXFA4 SAA1 RNASE7 FAM221B MIOX APOC2 TRPC1 SPSB3 ERBB2 MYH11 ART1 RGR TRIM14 ELOVL1 ATP5IF1 TFB2M ZNF285 RBAK SPRED2 FASTKD5 HAUS1 TAS2R43 CRTAM DGKQ LINGO3 CAMSAP2 NCK1 SGPL1 HRG MGLL SNX14 LRRC7 LAMB1 PWP2 DCAF8 RERG CYB561D2 U2AF1 AQP10 NPIPA1 ALG1 KNCN DYRK4 TAS2R13 SPAG8 VASP RSRC1 GZMB SIK2 A4GNT IFI16 DNAJC3 WDR86 ZNF772 TRIL ZC3HC1 KCNQ3 DAAM1 RDX DENND5B APC2 VPREB3 TTLL7 GPAM RIMS3 TBX10 TEAD2 WFS1 HCRTR2 RALGPS1 ASPG QPRT CD79B F7 TMEM80 OR1I1 TMEM74B VPS37C ANAPC1 MYRFL GOLGA6L7 ZNF474 ZNF446 OSM ZNF514 METAP2 TAP2 CNKSR3 PDCD7 PRKG1 YBEY GCLC EFR3B C11orf87 WBP2 SCAPER PDE8B RFLNB EMILIN3 WT1 GABPB2 INPP5D CDO1 TEAD1 PRB2 KLRC3 FABP9 GSKIP COL6A1 SETX COX16 POU5F1 CEP95 GCNT4 PFN2 TRIB2 CES1 DAB1 WBP4 MRPL37 TMPRSS11A LHX1 GNGT2 SLC26A9 KMT2A DERL2 IL7R SMIM32 DHH GIMAP5

Column: 41588_2024_2050_MOESM5_ESM.xlsx-Endothelial_Cells-Gene
Genes (283): KNSTRN GON4L FOXJ3 USF3 ELP4 PLA2G4A UPK1B CFAP206 CPSF4 BTBD2 BIK SMCO4 ZNF423 OR2L13 TMEM207 PSEN1 SPSB2 OLFM4 NDUFB9 HLA-DOB ZNF286A AGXT2 CSTF3 PPP1R2 USP8 RALBP1 L1TD1 ADAM7 PTPRM BAIAP2 USP34 IL33R WDR89 EXOC3L2 AOC1 MEDAG PLIN2 DNAJA3 SPACA3 NAA20 ZIC4 OLA1 GPR84 RB1 GLRX3 KLHL30 HLA-C CNOT1 NKPD1 DERL3 HIBADH BANP CLEC4G IL11 RIMS2 DRC7 MYO16 PPM1K CCAR1 FAM110B F7 ACOX1 EFHB KLRC2 GABRP COG6 CCL3 B3GNT6 SPINK13 SELENOM DEPDC7 SYNRG CA9 SLC25A39 NBEAL2 RORA C19orf81 BTBD1 KCNMB4 OSTN UBE2E3 TXNDC16 KCNT2 CHRNA3 GBP7 BUB3 ZNF732 CA6 GABBR2 MPIG6B MMRN1 RASSF10 AADAC BST2 SLC5A1 FBXL3 PIP5K1B IRF9 DESI2 ZIC1 SYNE4 RNF38 CRACR2A TMEM259 TNS3 COX4I1 MOB3A SPDEF SNRNP48 R3HDML COL24A1 INSL3 SERINC3 GLG1 CHRNG INTS6 SLC4A11 KATNAL1 MBD3 GBP3 RAD51AP1 SNTB2 TNKS2 ELAC1 CCDC184 ARL5C MSH3 NTF3 F2RL1 XRCC5 PSME3 CASP8AP2 MAEL SPMAP2L ZNF547 COPB1 KY BLMH CHRNA9 RDX XKR9 TPRX1 C6orf132 AP3D1 DMXL1 RPL17 OR56A3 PROSER2 STEAP1B GOLGA8H TMEM215 DNAAF3 RDH13 METTL26 GALNT15 TLR4 TUBB8 AFAP1L2 ZNF33A DNAJC5 HIVEP3 PPP2R1B SLC37A2 FLG2 TM4SF19 GSTT2B RPLP1 SGCA MRGPRX3 PIP5K1A CYP4A11 NAXD LGI2 WASHC4 PRIMA1 SDR42E1 JUND GC MAL2 IKZF2 TNFRSF10C PRMT2 SEC14L5 RPS24 POM121 ST8SIA2 MRRF CCNI RDH11 STIM1 GPR27 EBF3 TECRL CHI3L1 SSR1 PACSIN1 SERINC5 UBE2I SCT CDKN1B ACVRL1 PGM1 RCL1 TSTD1 PABPC1 ELANE STK10 MYO15B PNLIP ANP32D SMIM24 LDHAL6A TMEM91 SUZ12 PRR7 ADA2 OR2A14 GDNF ABCB11 DDO PNP PKMYT1 DYTN TGS1 TMC6 OR2L2 HP ETHE1 ACACB UCK2 RBFOX1 GPR21 HEPACAM2 TMUB1 GPR107 DCLK3 PADI6 COL20A1 KRAS CTNNAL1 ZNF560 LINS1 TAF4 CLCNKA WFDC3 NDUFA7 DNAJC25 HCN2 IL1RN UMODL1 MYZAP LYRM4 DAB1 CLCA1 EFR3A ARL17A BCAR1 PM20D1 ABCG1 ALLC GLI1 CDR2L PEX11A DNASE2B UHMK1 RYK LCN1 ASIC4 CAPN9 KLF2 SMAD4 TEDC2 FARSA KLRC1 MAP1LC3C PPM1N CACNG6 HLA-DRB5 PHACTR2 EPS15 VASN SPATA6L STIM2
